Paper: PMC11200883
Gene lists read by software from the paper's tables and supplementary files (Rummagene). Names were converted to human gene symbols, whatever the organism studied; row order is not kept.

Column: biology-13-00424.nxml-Table_3-Genes
Genes (12): ACRV1 ATRX CCND2 FGFR1 FOXG1 H3-3A IGF2BP2 LIN28A MYC PLAG1 TOP3A TP53
